Paper: PMC11862118
Source: Rummagene, which extracts columns of genes from supplementary tables. Genes are given as human symbols even where the study used another organism, and not in the table's order.

Column: 41467_2025_56833_MOESM1_ESM.pdf-109-Gene
Genes (31): ANXA1 ARL4C ATP5MC3 CD37 CD7 CD74 CTSW CXCR4 CYTH4 FAU FOSB FYB1 GON4L HLA-DQB1 IFI16 IQGAP2 JUNB LGALS1 LILRB1 LYN MCUB NBPF14 PMAIP1 RBM3 RHOH RPL18 RRBP1 SCML4 SLAMF7 VIM ZNF212

Column: 41467_2025_56833_MOESM7_ESM.csv--region
Genes (5): CFP MCAT QPCT TCN1 TH

Column: 41467_2025_56833_MOESM13_ESM.xlsx-Supplementary_Fig_3-Unnamed_4
Genes (18): CD14 CD19 CD1C CD3D CD3E FCER1A FCGR3A GNG11 GP1BB GPR183 JCHAIN LILRA4 MS4A1 MZB1 NCAM1 NCR1 PF4 PPBP

Column: 41467_2025_56833_MOESM13_ESM.xlsx-Supplementary_Fig_3-Unnamed_11
Genes (27): CCR4 CCR6 CCR7 CD27 CD28 CD4 CD40LG CTLA4 CXCR5 FOXP3 GATA3 GZMK IKZF2 IL1B IL21R IL4I1 IL4R IRF4 ITGAL MKI67 POU2AF1 PRF1 SAMD3 SELL TBX21 TYROBP ZEB2

Column: 41467_2025_56833_MOESM13_ESM.xlsx-Supplementary_Fig_3-Unnamed_18
Genes (8): CCR7 CD28 CXCR3 FAS IL7R MKI67 SELL TCF7

Column: 41467_2025_56833_MOESM13_ESM.xlsx-Supplementary_Fig_3-Unnamed_25
Genes (12): CD79A CIB1 EMP3 FCER2 FCRL5 IGLL5 JCHAIN LCN10 MARCKS PLPP5 PSAP TCL1A

Column: 41467_2025_56833_MOESM13_ESM.xlsx-Supplementary_Fig_3-Unnamed_46
Genes (5): CADM1 CD1C FCER1A ITM2C LILRA4
